Gene lists read by software from the paper's tables and supplementary files (Rummagene). Names were converted to human gene symbols, whatever the organism studied; row order is not kept.

Genes (20): ADM2, AFG2B, ARHGAP17, ARHGEF16, BCAR1, CA5B, CEP170B, CMTM4, ENTR1, FAM3B, HSD3B7, HSH2D, KLHL21, LPGAT1, MAPK12, MINK1, MRRF, SLAMF6, SNTB2, ZFPM1
Column: mmc10.xlsx-Sheet1-Unnamed_1

Genes (52): ABCA7, ADCY10, AKAP12, ANXA11, BAP1, BTBD7, CAND1, CBFB, CD200R1, CEP192, CHD9, COL14A1, CSMD2, DDI1, DOCK4, DOCK5, DRD1, DYNC2H1, EIF4G3, EML5, ERBIN, FGFR3, FLNA, GRIK1, GUCY2F, HDAC9, IL10, IRF4, KMT2D, LTBP2, MOAP1, MPDZ, NF2, NIPAL4, OR5K1, PDE11A, PRDM2, PRKDC, PTPN14, RB1, RIF1, RNF17, SLC22A3, SLC35A4, SPAG17, SPEG, TG, TNS1, TPK1, TRIP12, WIPF3, ZNF780B
Column: mmc11.xlsx-Sheet1-Unnamed_1

Paper: PMC12704388
